Paper: PMC12499499
Gene lists read by software from the paper's tables and supplementary files (Rummagene). Names were converted to human gene symbols, whatever the organism studied; row order is not kept.

Column: ADVS-12-e07132-s002.docx-1-Target
Genes (5): CD14, CD209, CD86, CCR7, CD80
